Paper: PMC12870540
Gene lists read by software from the paper's tables and supplementary files (Rummagene). Names were converted to human gene symbols, whatever the organism studied; row order is not kept.

Column: 12931_2025_3460_MOESM1_ESM.xlsx-Sheet1-Sup_table_1_Antibody_information
Genes (10): JAG1, THBS1, NOTCH3, CD68, PECAM1, PDGFB, CD163, CD80, SFTPB, SDC4
